Paper: PMC7831948
Source: Rummagene, which extracts columns of genes from supplementary tables. Genes are given as human symbols even where the study used another organism, and not in the table's order.

Column: animals-11-00231.nxml--Gene_Symbol
Caption: **Table 5**  Chromosome wide significant marker in clusters after Bonferroni correction (p < 0.05)NR3C1-DDX24alpha-1-antiproteinase-likeSERPINA11AKAP12Granzyme KPLPP1IL31RAIL6STANKRD55SLC2A5ENSSSCG00000048560PHACTR1VRK1LRRC27LRRC27, PWWP2BCFAP46ENSSSCG00000047411ADGRA1KNDC1ADAM8, TUBGCP2CALYECHS1MTG1
Genes (18): ADGRA1, AKAP12, ANKRD55, CALY, CFAP46, DDX24, ECHS1, IL31RA, IL6ST, KNDC1, LRRC27, MTG1, NR3C1, PHACTR1, PLPP1, SERPINA11, SLC2A5, VRK1
